Gene lists read by software from the paper's tables and supplementary files (Rummagene). Names were converted to human gene symbols, whatever the organism studied; row order is not kept.

Genes (10): GRIN2B, NRXN1, GRM5, DLG2, CACNA1C, EGFR, ACTN2, NCAM1, KRAS, TP53
Column: JCLA-34-e23450-s002.docx-0-Name
Caption: neurexin 1 (NRXN1) with the higher degree were chosen as the hub genes (Table **S2**)  Table S2  Click here for additional data file

Paper: PMC7595917
